Paper: PMC11046128
Source: Rummagene, which extracts columns of genes from supplementary tables. Genes are given as human symbols even where the study used another organism, and not in the table's order.

Column: mmc4.pdf-0-Unnamed_1; mmc4.pdf-1-Unnamed_1
Genes (21): ABCA1, ADAMTS6, AFAP1, ALDH9A1, ANAPC1, ANGPT1, ANGPT2, ANGPTL2, ANKH, ANTXR1, ARHGEF12, ATXN2, BCAS3, CAPZA1, CAV1, CAV2, CDH11, COL24A1, CTTNBP2, DGKG, EFEMP1

Column: mmc4.pdf-2-Unnamed_1; mmc4.pdf-3-Unnamed_1
Genes (23): EFEMP1, EMCN, EMID1, ETS1, FBXO32, FER, FERMT2, FMNL2, FNDC3B, GAS7, GNB1L, KALRN, KREMEN1, LMO7, LMX1B, ME3, MECOM, MYOF, PARD3B, PDE7B, PKHD1, PLEKHA7, PRSS23

Column: mmc4.pdf-4-Unnamed_1; mmc4.pdf-5-Unnamed_1
Genes (19): ABO, CYP1B1, FOXC1, GMDS, LTBP2, MYOC, PRSS23, PTPRJ, RALGPS1, RUNX2, SPTBN1, TEK, TES, TIMP3, TMCO1, TNS1, TRIOBP, TXNRD2, ZNF280D
